Paper: PMC12363384 (part 19 of 22)
Gene lists read by software from the paper's tables and supplementary files (Rummagene). Names were converted to human gene symbols, whatever the organism studied; row order is not kept.

Column: FSB2-39-e70951-s009.xlsx-DS5_13-Unnamed_4
Genes (2486): AAK1, AAMP, ABCA1, ABCA3, ABCB11, ABCB6, ABCC1, ABCC2, ABCC3, ABCC5, ABCC6, ABCG2, ABCG4, ABCG5, ABHD12, ABHD17A, ABHD17B, ABHD17C, ABHD2, ABHD6, ABL1, ABL2, ABTB1, ACHE, ACKR3, ACKR4, ACP3, ACSL3, ACSL4, ACTB, ACTG1, ACTN1, ACTN2, ACTN3, ACTN4, ACVR1, ACVR1B, ACVR2A, ACVR2B, ACVRL1, ADA, ADAM10, ADAM17, ADAM28, ADAM32, ADAM9, ADAP1, ADAP2, ADCY2, ADCY3, ADCY5, ADCY6, ADCY7, ADCY9, ADCYAP1R1, ADD1, ADD2, ADD3, ADGRA2, ADGRA3, ADGRD1, ADGRE5, ADGRF1, ADGRF5, ADGRG1, ADGRG2, ADGRG6, ADGRL2, ADGRL3, ADI1, ADIPOR1, ADIPOR2, ADK, ADORA2A, ADORA2B, ADRA1D, ADRA2A, ADRB3, AFAP1L2, AFDN, AGER, AGRN, AGTRAP, AHNAK, AHSG, AIF1, AIFM2, AIP, AJM1, AJUBA, AKAP10, AKAP11, AKAP12, AKAP9, AKR1A1, AKT1, AKTIP, ALCAM, ALDH3B1, ALKAL2, ALOX12, ALPL, AMER1, AMHR2, AMIGO1, AMIGO2, AMN, AMOT, AMOTL1, AMOTL2, ANK3, ANKH, ANKRD13A, ANKRD13B, ANKRD13D, ANKRD27, ANO1, ANO10, ANO3, ANO6, ANO8, ANO9, ANP32E, ANPEP, ANTXR2, ANXA1, ANXA11, ANXA2, ANXA3, ANXA4, ANXA5, ANXA6, ANXA7, ANXA9, AOC2, AP2A1, AP2A2, AP2M1, AP2S1, APBA3, APC, APCDD1, APH1A, APH1B, APLP1, APOE, APP, APPL1, APPL2, AQP1, AQP11, AQP3, AQP8, ARAP1, ARC, ARF1, ARF3, ARF4, ARF5, ARF6, ARFGAP2, ARHGAP10, ARHGAP12, ARHGAP17, ARHGAP18, ARHGAP19, ARHGAP21, ARHGAP25, ARHGAP27, ARHGAP33, ARHGAP35, ARHGAP44, ARHGAP45, ARHGDIA, ARHGEF11, ARHGEF18, ARHGEF2, ARHGEF25, ARHGEF39, ARHGEF40, ARHGEF5, ARHGEF7, ARID1B, ARID2, ARID4A, ARL13A, ARL13B, ARL14EP, ARL2, ARL4A, ARL4D, ARL6, ARL6IP5, ARPC1A, ARRB1, ARRB2, ARRDC1, ARRDC2, ARRDC3, ARRDC4, ARVCF, ASAP2, ASIC1, ASPSCR1, ATAD1, ATF4, ATP10A, ATP10D, ATP11A, ATP11B, ATP11C, ATP12A, ATP1A1, ATP1B1, ATP1B2, ATP1B3, ATP23, ATP2B1, ATP2B4, ATP2C1, ATP2C2, ATP4A, ATP5F1A, ATP5F1B, ATP5PO, ATP6AP2, ATP6V0A1, ATP6V0A2, ATP6V0A4, ATP6V0D1, ATP6V0D2, ATP6V1A, ATP6V1B1, ATP6V1B2, ATP6V1C1, ATP6V1E1, ATP6V1G1, ATP7A, ATP7B, ATP8A1, ATP8B1, ATP8B2, ATP9A, ATP9B, ATXN10, AURKA, AXIN1, AXIN2, AXL, AZGP1, B2M, BACE1, BACE2, BAG4, BAIAP2L2, BAIAP3, BAMBI, BASP1, BBS1, BBS2, BBS4, BBS9, BCAM, BCAP31, BCAR1, BCL10, BCL3, BCORL1, BCR, BEST2, BFSP1, BICD2, BIN1, BIN2, BIRC2, BMPR1A, BMPR1B, BMPR2, BRAF, BRCA1, BRPF1, BSG, BST1, C1QBP, C1QTNF1, C1QTNF5, C2CD2L, C2CD5, C6, C9, CA11, CA12, CA14, CA2, CA4, CA9, CABP1, CABP2, CABP7, CACHD1, CACNA1H, CACNA1S, CACNA2D2, CACNB1, CACNB3, CACNG4, CADM1, CADM3, CALCRL, CALD1, CALR, CAMK2D, CAP1, CAPN1, CAPN2, CAPNS1, CARD10, CARD11, CARMIL1, CARMIL2, CASK, CASP3, CASP8, CATSPER2, CATSPER3, CATSPERD, CATSPERG, CATSPERH, CAV1, CAV2, CAVIN1, CAVIN3, CAVIN4, CBARP, CBL, CBLC, CC2D1A, CCDC25, CCDC8, CCKBR, CCNT2, CCNY, CCNYL1, CCR10, CCR4, CD109, CD14, CD151, CD164, CD19, CD24, CD244, CD247, CD248, CD276, CD2AP, CD320, CD36, CD37, CD38, CD3D, CD40, CD44, CD46, CD47, CD59, CD63, CD68, CD74, CD79B, CD80, CD81, CD82, CD83, CD8A, CD9, CD99, CD99L2, CDAN1, CDC42, CDC42EP1, CDC42EP2, CDC42EP3, CDC42EP4, CDC42EP5, CDC42SE1, CDC42SE2, CDC50A, CDC50B, CDCA4, CDH1, CDH17, CDH2, CDH24, CDH26, CDH3, CDH4, CDHR4, CDHR5, CDK14, CDK16, CDK5, CDK5R1, CDK7, CEACAM1, CELSR1, CELSR3, CEMIP, CEMIP2, CEP295, CERK, CFAP126, CFAP157, CFAP410, CFAP418, CFL1, CFLAR, CGAS, CHD1L, CHIC2, CHMP1A, CHMP2A, CHMP3, CHMP4A, CHMP4B, CHMP4C, CHMP5, CHMP6, CHMP7, CHP1, CHP2, CHRDL1, CHRM4, CHRNA3, CHRNA5, CHRNB1, CIB1, CIB2, CIP2A, CISH, CIZ1, CKAP4, CKAP5, CKB, CLCN2, CLCN3, CLCN4, CLCN5, CLDN1, CLDN11, CLDN12, CLDN19, CLDN20, CLDN23, CLDN3, CLDN4, CLDN6, CLDN7, CLDN9, CLDND1, CLIC1, CLIC3, CLIC4, CLIC5, CLINT1, CLIP3, CLMP, CLN3, CLNS1A, CLPTM1, CLRN1, CLSTN1, CLSTN2, CLSTN3, CLTA, CLTB, CLTC, CLTRN, CNKSR2, CNNM2, CNNM3, CNNM4, CNOT12, CNOT2, CNR2, CNRIP1, CNST, CNTFR, COBL, COG3, COL6A2, COMMD4, COMT, COPB1, COPRS, CORO1B, CORO1C, CPEB3, CPNE1, CPNE2, CPNE3, CPNE5, CPNE7, CPNE8, CPNE9, CPPED1, CPT1C, CPTP, CRB2, CRB3, CRCP, CRK, CRKL, CRLF3, CROCC, CRTC1, CSDE1, CSF2RA, CSK, CSNK1D, CSNK1G1, CSNK1G2, CSNK1G3, CSPG5, CST6, CSTA, CTNNA1, CTNNA2, CTNNB1, CTNND1, CTSB, CTSF, CTSK, CTSL, CTTN, CUL3, CXADR, CXCR4, CXCR5, CYBA, CYBB, CYBRD1, CYLD, CYSLTR2, CYSRT1, CYTH2, DAB2, DAB2IP, DAG1, DAGLA, DAGLB, DAPK1, DAPP1, DBNL, DCBLD1, DCBLD2, DCHS1, DCST1, DCTN3, DCUN1D3, DDN, DDR1, DDX3X, DDX50, DENND4C, DEPTOR, DES, DGKA, DGKD, DGKH, DGKK, DGKZ, DIABLO, DIAPH3, DIRAS2, DIRAS3, DIS3L, DKK1, DLC1, DLG1, DLG3, DLG4, DLL1, DLL3, DLL4, DMPK, DMTN, DNAAF4, DNAJA3, DNAJB4, DNAJC1, DNAJC5, DNAJC9, DNER, DNM2, DNM3, DOCK1, DOCK4, DOCK5, DOCK8, DPEP1, DPEP3, DPP4, DRAM2, DRC4, DRD4, DSC2, DSG2, DSG3, DSP, DSTYK, DTNA, DTNB, DTNBP1, DUOX1, DUSP15, DUSP22, DVL1, DVL2, DXO, DYSF, ECE1, ECE2, ECSCR, ECT2, EDA, EDNRB, EEF1A1, EEF2, EEPD1, EFCAB7, EFNA1, EFNA2, EFNA3, EFNA4, EFNA5, EFNB1, EFNB2, EFNB3, EFR3A, EFR3B, EFS, EGFR, EHBP1, EHD1, EHD2, EHD4, EIF4A1, EIF5, ELAPOR1, ELAPOR2, ELFN2, ELMO1, EMILIN1, EMP1, EMP2, EMP3, ENAH, ENG, ENHO, ENO1, ENO2, ENO3, ENOX2, ENPEP, ENPP1, ENPP3, ENPP4, ENPP6, ENTPD1, ENTPD2, ENTPD3, ENTPD6, ENTPD8, EPB41, EPB41L1, EPB41L2, EPB41L3, EPB41L4B, EPB41L5, EPCAM, EPHA1, EPHA10, EPHA2, EPHA4, EPHB3, EPHB4, EPHB6, EPN1, EPN2, EPN3, EPOR, EPPK1, EPRS1, EPS15, EPS15L1, EPS8, EPS8L2, EPS8L3, EQTN, ERAS, ERBB2, ERBB3, ERBIN, ERRFI1, ESAM, ESYT1, ESYT2, ESYT3, EVC, EVPL, EXO1, EXOC1, EXOC4, EXTL3, EZR, F11R, F2, F2R, F2RL1, F2RL2, FADD, FAM120A, FAM168B, FAM171A1, FAM174B, FAM174C, FANCG, FARP1, FAS, FASN, FAT1, FBP2, FCER1G, FCER2, FCGR1A, FCGR2A, FCGRT, FCHO1, FCHO2, FCMR, FCRL1, FER, FES, FFAR4, FGB, FGD5, FGF10, FGFR1, FGFR2, FGFR3, FGFR4, FGFRL1, FGG, FGR, FHIT, FKBP1A, FKRP, FLCN, FLNA, FLNC, FLOT1, FLOT2, FLRT3, FLT1, FLT3, FLVCR1, FLVCR2, FMNL3, FMR1, FN1, FNBP1, FNBP1L, FNDC4, FNDC5, FNTA, FOLR1, FRK, FRMD1, FRMD6, FRMD8, FRS2, FSCN1, FSD1, FTCD, FTO, FURIN, FXYD1, FXYD5, FXYD6, FYB1, FYB2, FYN, FZD1, FZD10, FZD2, FZD3, FZD5, FZD6, FZD7, FZD8, FZD9, G6PD, GAB2, GABARAP, GABBR1, GABRB2, GABRD, GABRP, GAPDH, GAPVD1, GAS1, GAS7, GCA, GCGR, GDE1, GDPD2, GDPD5, GEM, GFI1B, GFRA2, GFRA3, GGT1, GGT5, GGT7, GHR, GHRHR, GIPC1, GIPC2, GIPC3, GJA1, GJB1, GJB2, GJB3, GJC1, GJC2, GLP2R, GLRB, GLUL, GM2A, GMIP, GNA11, GNA12, GNA13, GNA14, GNA15, GNAI1, GNAI2, GNAI3, GNAL, GNAQ, GNAS, GNAT1, GNAT2, GNAZ, GNB1, GNB2, GNB4, GNB5, GNG10, GNG11, GNG12, GNG2, GNG3, GNG4, GNG5, GNG7, GNGT2, GOT2, GPA33, GPAM, GPBAR1, GPC1, GPC3, GPC4, GPC6, GPHN, GPI, GPM6B, GPR143, GPR146, GPR156, GPR157, GPR160, GPR161, GPR17, GPR176, GPR183, GPR19, GPR25, GPR27, GPR34, GPR35, GPR39, GPR4, GPR52, GPR83, GPRC5A, GPRC5B, GPRC5C, GPRIN2, GPSM1, GPSM2, GRAMD1A, GRAMD1B, GRAMD1C, GRAMD2A, GRAP, GRB2, GRB7, GRID1, GRID2, GRIK5, GRIN2B, GRIN2C, GRIN2D, GRIN3B, GRK2, GRK4, GRK5, GRM4, GRN, GRTP1, GSDMB, GSDMC, GSDME, GSK3B, GSN, GSR, GUCY2C, GUCY2D, H2BC11, HARBI1, HAS3, HAUS7, HAX1, HBEGF, HCK, HCLS1, HCN2, HCN3, HCN4, HCRTR1, HDAC11, HDAC3, HDAC6, HEG1, HEPACAM, HERC2, HFE, HHIP, HIC2, HIP1R, HIPK3, HMCN1, HMGB1, HMOX2, HOMER1, HOMER2, HOMER3, HPGD, HPN, HRAS, HS3ST3B1, HSD17B8, HSP90AA1, HSP90AB1, HSPA13, HSPA14, HSPA1A, HSPA1L, HSPA2, HSPA5, HSPA6, HSPA8, HSPB1, HTR2A, HTRA1, HVCN1, HYAL2, HYAL3, HYCC1, HYCC2, ICAM1, ICAM3, ICAM5, ICOSLG, IDE, IFIT5, IFITM10, IFITM5, IFNAR1, IFNGR1, IFNGR2, IFNLR1, IGF1R, IGF2R, IGFLR1, IGSF9, IHH, IL10RA, IL10RB, IL11RA, IL13RA1, IL17RA, IL17RB, IL17RC, IL17RE, IL18R1, IL1R1, IL1R2, IL1RAP, IL20RA, IL20RB, IL2RG, IL33R, IL4I1, IL4R, IL6, IL6R, IL6ST, ILDR1, ILK, INPP5J, INPP5K, INPPL1, INSR, IQCE, IQGAP1, IQGAP3, IRAK1, IRAK2, IRAK3, IRAK4, IRS1, IRS2, ITFG1, ITGA10, ITGA2, ITGA2B, ITGA3, ITGA5, ITGA6, ITGA7, ITGA8, ITGAE, ITGAL, ITGAV, ITGB1, ITGB1BP1, ITGB2, ITGB3, ITGB4, ITGB5, ITGB6, ITGB7, ITIH4, ITM2B, ITM2C, ITPR1, ITPR2, ITPR3, ITPRID2, ITPRIP, ITSN1, ITSN2, JADE1, JAG1, JAG2, JAK1, JAK2, JAK3, JAM2, JAM3, JAML, JCAD, JMJD6, JPH1, JPH4, JUP, KANK1, KCMF1, KCNA4, KCNA6, KCNA7, KCNAB3, KCNB2, KCNC3, KCNC4, KCND1, KCND2, KCNE1, KCNG3, KCNH2, KCNIP2, KCNJ10, KCNJ11, KCNJ12, KCNK1, KCNK12, KCNK2, KCNK3, KCNK5, KCNK7, KCNMA1, KCNMB3, KCNMB4, KCNN1, KCNN4, KCTD12, KCTD7, KCTD8, KDR, KEL, KIAA0319L, KIF14, KIF18A, KIFAP3, KIRREL1, KIT, KITLG, KLC2, KLF9, KLHDC8B, KLHL41, KLHL7, KNTC1, KRAS, KREMEN1, KREMEN2, KRIT1, KRT10, KRT14, KRT16, KRT17, KSR2, L1CAM, LAMA2, LAMP1, LAMP2, LANCL1, LANCL2, LAPTM4B, LAT, LAT2, LAX1, LCK, LCP1, LDLR, LDLRAD3, LDLRAP1, LGALS3, LGR4, LHFPL4, LIMA1, LIMD1, LIMD2, LIMS1, LIMS2, LIN7B, LIN7C, LINGO1, LIPE, LIPH, LITAF, LLGL1, LLGL2, LMAN2, LMBR1, LMBR1L, LMBRD1, LNPEP, LNX2, LPAR1, LPAR2, LPAR3, LPAR6, LPL, LRATD2, LRCH4, LRFN1, LRFN3, LRFN4, LRP1, LRP10, LRP12, LRP2, LRP4, LRP6, LRP8, LRPAP1, LRRC24, LRRC3, LRRC38, LRRC4, LRRC45, LRRC8A, LRRC8B, LRRC8C, LRRC8D, LRRC8E, LRRK2, LSR, LTB4R, LTB4R2, LTF, LY6E, LY6G5B, LY6G6C, LY75, LY96, LYN, LYNX1, LYPD1, LYPD3, LYPD5, LYPD6, LYPD6B, LYPLA1, LYSMD3, LZTS2, MACF1, MADD, MAEA, MAGI1, MAGI3, MAGT1, MAL2, MANSC4, MAP1B, MAP2K2, MAP3K12, MAP3K7, MAPK1, MAPK3, MAPK8IP1, MAPKAP1, MAPRE1, MAPT, MARCHF2, MARCHF7, MARCKS, MARCKSL1, MARK2, MARK3, MARVELD2, MASTL, MATK, MBLAC2, MBP, MC1R, MCAM, MCC, MCHR1, MCOLN1, MCOLN3, MELK, MELTF, MERTK, MESD, MET, METAP2, MFAP3, MFAP3L, MFSD12, MFSD2A, MFSD2B, MFSD6, MIB2, MICAL3, MIEN1, MIGA2, MINAR1, MINPP1, MIP, MKLN1, MLKL, MLNR, MME, MMGT1, MMP14, MMP2, MMP25, MNMIP1, MOG, MORF4L2, MOSMO, MPDZ, MPHOSPH8, MPIG6B, MPP1, MPP2, MPP3, MPP7, MPZL1, MPZL2, MPZL3, MR1, MRAP2, MRAS, MRC1, MRGPRF, MRGPRX2, MRPL42, MRPL44, MS4A8, MSN, MST1R, MTFR1, MTM1, MTMR9, MTSS1, MTSS2, MTTP, MTUS1, MUC1, MVB12B, MX1, MX2, MXRA8, MYADM, MYCBP2, MYD88, MYH10, MYH9, MYLK, MYO10, MYO1A, MYO1B, MYO1C, MYO1D, MYO1E, MYO1G, MYO6, MYO7A, MYOF, MYZAP, NAA35, NAALAD2, NAALADL1, NAIF1, NALF2, NAPA, NAPEPLD, NCEH1, NCF1, NCK1, NCKAP1, NCKAP1L, NCOA1, NCS1, NCSTN, NDC1, NDRG1, NECAP1, NECAP2, NECTIN1, NECTIN2, NECTIN3, NECTIN4, NEDD4, NEDD4L, NEDD9, NELFE, NEO1, NETO2, NEU1, NEU3, NEURL1, NEXN, NF1, NF2, NFE2L2, NFKBIA, NFX1, NGFR, NHERF1, NHERF2, NHERF4, NIBAN2, NINJ1, NIPA1, NIPA2, NISCH, NKAIN1, NKD1, NKD2, NLGN2, NLGN3, NLN, NLRX1, NME7, NMT1, NMT2, NOD1, NOS2, NOS3, NOSTRIN, NOTCH1, NOTCH2, NOTCH3, NOTCH4, NOX1, NOX4, NOXA1, NPC1, NPR1, NPR2, NPR3, NPTN, NRAS, NRG2, NRN1, NRP1, NRP2, NRXN2, NT5E, NTNG1, NUBP1, NUBPL, NUMA1, NUMB, OCEL1, OCLN, OCRL, OGT, ORAI1, ORAI2, ORAI3, OSBP, OSBPL1A, OSBPL2, OSBPL3, OSBPL6, OSBPL7, OSCP1, OTOA, OTOP1, OXER1, P2RX2, P2RX3, P2RX4, P2RX5, P2RY1, P2RY14, P2RY2, P4HB, PACC1, PACSIN2, PACSIN3, PAG1, PAGR1, PAK1, PALLD, PALM, PALM2AKAP2, PALS1, PALS2, PANX1, PANX2, PAQR8, PARD3, PARD3B, PARD6A, PARD6B, PARK7, PARM1, PARP14, PATJ, PCDH1, PCDHAC2, PCDHGC3, PDCD10, PDCD6IP, PDE2A, PDE4A, PDE4D, PDE6C, PDE6D, PDE6G, PDE9A, PDGFRA, PDGFRB, PDLIM4, PDPK1, PDPN, PDXP, PDZD11, PDZK1, PEAR1, PECAM1, PGAP6, PGM5, PGR, PHB1, PHB2, PHEX, PHF7, PHKA1, PHKA2, PHKB, PHLDA3, PHLDB1, PHLDB2, PHPT1, PI4K2A, PI4K2B, PI4KA, PICALM, PICK1, PIEZO1, PIEZO2, PIGN, PIGU, PIK3C2A, PIK3C2B, PIK3CA, PIK3CB, PIK3CD, PIK3IP1, PIK3R5, PIP4K2A, PIP4K2B, PIP4K2C, PIP4P1, PIP4P2, PIP5K1A, PIP5K1B, PIP5K1C, PIP5KL1, PIRT, PJA2, PKD1L3, PKD2, PKD2L1, PKN1, PKN2, PKP1, PKP2, PKP3, PKP4, PLA2G3, PLA2G4F, PLA2G6, PLA2R1, PLAUR, PLB1, PLCB4, PLCD1, PLCD3, PLCE1, PLCG1, PLCG2, PLD1, PLD2, PLD6, PLEC, PLEK2, PLEKHA1, PLEKHA2, PLEKHA4, PLEKHG5, PLEKHH2, PLEKHM3, PLEKHO1, PLGRKT, PLK4, PLPP1, PLPP2, PLPP3, PLPPR2, PLPPR3, PLS1, PLSCR2, PLSCR3, PLSCR4, PLVAP, PLXDC1, PLXNA1, PLXNA2, PLXNA3, PLXNA4, PLXNB1, PLXNB2, PLXND1, PMEL, PMP22, PNISR, PNPLA2, PODXL, PODXL2, POLE, PON2, PPIL2, PPIP5K1, PPP1CA, PPP1CC, PPP1R12A, PPP1R13B, PPP1R16B, PPP1R9B, PPP2CA, PPP2R1A, PPP3CA, PPP3CB, PPP3R1, PPP4C, PRAME, PRC1, PRDX3, PREX1, PRKACA, PRKACB, PRKAR1A, PRKAR2A, PRKAR2B, PRKCA, PRKCE, PRKCG, PRKCH, PRKCI, PRKCQ, PRKD3, PRLR, PRNP, PROKR1, PROM1, PRPH, PRR7, PRRC2A, PRRG2, PRRG4, PRSS8, PRTG, PRX, PSD, PSD2, PSD3, PSD4, PSEN1, PSEN2, PSENEN, PSKH1, PSTPIP1, PSTPIP2, PTCH1, PTCH2, PTEN, PTGFR, PTGIS, PTH1R, PTK2, PTK2B, PTK7, PTN, PTOV1, PTP4A1, PTP4A3, PTPN1, PTPN13, PTPN2, PTPN3, PTPN4, PTPN5, PTPN6, PTPRA, PTPRCAP, PTPRE, PTPRH, PTPRJ, PTPRM, PTPRN, PTPRR, PTPRS, PVR, PXK, QRICH1, RAB10, RAB11A, RAB11FIP2, RAB11FIP3, RAB11FIP4, RAB12, RAB13, RAB15, RAB17, RAB18, RAB20, RAB21, RAB22A, RAB23, RAB25, RAB26, RAB27A, RAB27B, RAB28, RAB35, RAB39A, RAB39B, RAB3A, RAB3B, RAB3GAP2, RAB40B, RAB4B, RAB5A, RAB5B, RAB5C, RAB8A, RAB8B, RAB9A, RABAC1, RAC1, RAC2, RAC3, RACGAP1, RACK1, RAF1, RALA, RALB, RALBP1, RALGAPA2, RALGDS, RALGPS1, RALGPS2, RAMP2, RAMP3, RANBP9, RANGRF, RAP1A, RAP1B, RAP2A, RAP2B, RAP2C, RAPGEF1, RAPGEF2, RAPGEF3, RAPGEF5, RAPGEF6, RAPGEFL1, RAPH1, RAPSN, RARA, RASA1, RASD1, RASGEF1A, RASGEF1B, RASGRF2, RASGRP1, RASGRP2, RASGRP4, RASSF2, RASSF3, RCC2, RCCD1, RDX, RECK, RELL1, RELL2, RELT, REM1, REM2, REPS1, REPS2, RER1, RFFL, RFTN1, RGL1, RGMB, RGS11, RGS14, RGS3, RGS8, RGS9, RHBDF2, RHBG, RHEB, RHEBL1, RHEX, RHOA, RHOBTB1, RHOBTB2, RHOC, RHOD, RHOF, RHOG, RHOH, RHOQ, RHOU, RHOV, RHPN2, RIC8A, RIC8B, RIF1, RIGI, RILPL1, RIMS3, RIMS4, RIN1, RIPK1, RIPK2, RIPOR2, RIT1, RND1, RND2, RND3, RNF215, RNF31, RNF34, RNF43, RNH1, ROCK1, ROCK2, ROM1, ROR1, ROR2, RP2, RPGRIP1L, RPS3, RPSA, RRAD, RRAS, RRAS2, RRP12, RTKN2, RTN2, RTN4R, RTN4RL2, RYK, S100A13, S100A16, S100G, S1PR2, S1PR3, S1PR5, SAMD10, SAMD12, SAMD8, SCAMP5, SCARB1, SCARB2, SCHIP1, SCIMP, SCN1B, SCN3A, SCN9A, SCNN1A, SCNN1B, SCNN1D, SCNN1G, SCRIB, SDCBP, SDCBP2, SDE2, SELENOK, SEMA3B, SEMA3C, SEMA3E, SEMA3F, SEMA3G, SEMA4A, SEMA4B, SEMA4C, SEMA4D, SEMA4F, SEMA4G, SEMA5A, SEMA5B, SEMA6A, SEMA6C, SEMA7A, SEPHS1, SEPTIN2, SEPTIN6, SEPTIN7, SERINC1, SERINC3, SERINC5, SERPINB5, SEZ6, SFRP1, SGCB, SGCE, SGIP1, SGK1, SGMS1, SGMS2, SH2B1, SH2B2, SH3BGRL, SH3BGRL3, SH3BP1, SH3YL1, SHANK2, SHANK3, SHC1, SHC2, SHC3, SHISA8, SHROOM1, SHROOM2, SHROOM3, SIDT1, SIDT2, SIGIRR, SIGLEC10, SIGMAR1, SIPA1L3, SIRPA, SIRT2, SIT1, SKAP1, SKAP2, SLA2, SLAMF7, SLC10A1, SLC10A7, SLC11A1, SLC11A2, SLC12A1, SLC12A2, SLC12A4, SLC12A5, SLC12A6, SLC12A7, SLC12A9, SLC13A4, SLC15A1, SLC16A1, SLC16A10, SLC16A11, SLC16A12, SLC16A13, SLC16A14, SLC16A2, SLC16A3, SLC16A5, SLC16A6, SLC16A7, SLC16A9, SLC17A1, SLC17A5, SLC17A7, SLC19A1, SLC19A2, SLC19A3, SLC1A1, SLC1A3, SLC1A4, SLC1A5, SLC20A1, SLC20A2, SLC22A15, SLC22A17, SLC22A5, SLC23A1, SLC23A2, SLC24A1, SLC24A4, SLC26A1, SLC26A11, SLC26A2, SLC26A4, SLC26A6, SLC26A7, SLC26A9, SLC27A1, SLC27A2, SLC27A3, SLC27A4, SLC27A5, SLC27A6, SLC28A1, SLC28A3, SLC29A1, SLC29A2, SLC29A3, SLC29A4, SLC2A1, SLC2A10, SLC2A11, SLC2A13, SLC2A2, SLC2A3, SLC2A4, SLC2A5, SLC2A8, SLC30A1, SLC30A10, SLC30A2, SLC30A3, SLC30A4, SLC31A1, SLC34A2, SLC35G1, SLC35G2, SLC36A2, SLC38A1, SLC38A2, SLC38A3, SLC38A5, SLC38A6, SLC39A1, SLC39A10, SLC39A11, SLC39A14, SLC39A2, SLC39A3, SLC39A4, SLC39A5, SLC39A6, SLC39A8, SLC39A9, SLC3A1, SLC3A2, SLC40A1, SLC41A1, SLC41A2, SLC41A3, SLC43A1, SLC43A2, SLC43A3, SLC44A1, SLC44A2, SLC44A3, SLC44A4, SLC46A1, SLC46A2, SLC48A1, SLC4A11, SLC4A2, SLC4A3, SLC4A4, SLC4A5, SLC4A7, SLC50A1, SLC51A, SLC52A2, SLC52A3, SLC5A1, SLC5A10, SLC5A2, SLC5A5, SLC5A6, SLC5A8, SLC61A1, SLC68A1, SLC6A1, SLC6A11, SLC6A17, SLC6A19, SLC6A20, SLC6A3, SLC6A4, SLC6A6, SLC6A8, SLC6A9, SLC75A1, SLC7A1, SLC7A11, SLC7A2, SLC7A4, SLC7A5, SLC7A6, SLC7A8, SLC7A9, SLC8A2, SLC9A1, SLC9A2, SLC9A3, SLC9A6, SLC9A7, SLC9A8, SLC9B2, SLC9C1, SLCO2A1, SLCO2B1, SLCO4A1, SLCO4C1, SLCO5A1, SMAD3, SMAD7, SMAGP, SMIM1, SMO, SMPD1, SMPD2, SMPD3, SMPD4, SMPDL3B, SNAP23, SNAP25, SNAP29, SNAP47, SNAP91, SNCA, SNTA1, SNTB1, SNTB2, SNTG2, SNX11, SNX15, SNX18, SNX27, SNX33, SNX4, SNX5, SNX9, SOCS6, SOD1, SORL1, SORT1, SOS1, SOS2, SOX11, SPAM1, SPART, SPATA13, SPEF1, SPG11, SPHK1, SPINT1, SPIRE1, SPIRE2, SPPL2A, SPPL2B, SPRED1, SPRED2, SPRED3, SPRN, SPRY2, SPRY4, SPTA1, SPTAN1, SPTB, SPTBN1, SPTBN2, SPTBN4, SRA1, SRC, SRGAP2, SRI, SRMS, SRPK1, SSH1, SSNA1, SSR2, ST14, STAB1, STAC3, STAMBP, STAP2, STAT2, STAT3, STAU1, STAU2, STBD1, STEAP1, STEAP2, STEAP3, STEAP4, STIM1, STIM2, STK10, STK17A, STK26, STK39, STOM, STOML1, STOML2, STON1, STON2, STRN3, STX11, STX17, STX1A, STX1B, STX2, STX3, STX4, STX7, STXBP1, STXBP2, STXBP3, STXBP5, STYK1, SUCLG2, SULF1, SULF2, SUMO1, SURF2, SUSD2, SUSD3, SUSD4, SVIL, SWAP70, SYAP1, SYDE1, SYDE2, SYK, SYMPK, SYN2, SYNC, SYNE2, SYNGAP1, SYNM, SYNPO, SYT11, SYT12, SYT17, SYT4, SYT5, SYT9, SYTL1, SYTL2, SYTL3, SYTL4, TACC2, TACR1, TACR2, TAMALIN, TAX1BP3, TBC1D10B, TBC1D10C, TBC1D2, TBC1D24, TBC1D2B, TBC1D5, TBCD, TBXA2R, TCAF1, TCAF2, TCIM, TCIRG1, TDG, TDP1, TEC, TENT4B, TERT, TES, TESC, TF, TFPI, TFR2, TFRC, TGFBR1, TGFBR2, TGFBR3, TGM2, TH, THBS1, THEM4, THY1, TIAM1, TICAM2, TIE1, TIRAP, TJAP1, TJP1, TJP2, TJP3, TLCD1, TLCD3A, TLN1, TLN2, TLR3, TLR6, TM4SF1, TM4SF20, TM4SF5, TM7SF3, TMC4, TMC6, TMC7, TMC8, TMED1, TMED10, TMEM100, TMEM102, TMEM106A, TMEM106B, TMEM108, TMEM116, TMEM117, TMEM120A, TMEM126A, TMEM127, TMEM131L, TMEM132A, TMEM147, TMEM150A, TMEM150B, TMEM17, TMEM170B, TMEM182, TMEM184A, TMEM198, TMEM219, TMEM231, TMEM240, TMEM268, TMEM278, TMEM47, TMEM59, TMEM63A, TMEM63B, TMEM65, TMEM67, TMEM74, TMEM88, TMEM8B, TMEM95, TMEM97, TMEM98, TMPRSS2, TMPRSS7, TMUB1, TNFRSF11A, TNFRSF12A, TNFRSF13B, TNFRSF18, TNFRSF19, TNFRSF1A, TNFRSF21, TNFRSF25, TNFRSF4, TNFRSF9, TNFSF15, TNFSF9, TNIK, TNK1, TNK2, TOPBP1, TP53, TPBG, TPRA1, TRABD2B, TRADD, TRAF1, TRAF2, TRAF3, TRAF4, TRAF5, TRAF6, TRAF7, TRAPPC14, TRAPPC4, TRIM16, TRIM23, TRIM36, TRIM4, TRIP10, TRIP6, TRPC1, TRPC4, TRPC5, TRPM4, TRPM6, TRPM7, TRPV2, TRPV3, TRPV4, TRPV5, TRPV6, TSC22D1, TSHZ3, TSPAN1, TSPAN12, TSPAN14, TSPAN15, TSPAN17, TSPAN2, TSPAN3, TSPAN33, TSPAN4, TSPAN5, TSPAN6, TSPAN9, TTC17, TTC7A, TTC7B, TTC8, TTLL12, TTLL5, TTYH1, TTYH2, TTYH3, TULP1, TULP3, TWF1, TYRO3, TYROBP, UAP1, UBA52, UBAP1, UBE2B, UBE2D3, UBE2QL1, UBL3, UBQLN1, UBQLN2, UCHL1, UNC13B, UNC5B, UNC93A, UPK1A, UPK1B, UPK2, UPK3B, USH1C, USP12, USP14, USP4, USP6NL, UTP20, UTRN, VAMP1, VAMP2, VAMP5, VAMP7, VAMP8, VANGL1, VANGL2, VAPA, VAPB, VASN, VASP, VAV2, VAV3, VCL, VDAC1, VEZT, VIL1, VIM, VIPR1, VIPR2, VMP1, VPS28, VPS37B, VPS4A, VSTM5, WARS2, WASF1, WASF2, WDFY3, WDPCP, WDR1, WDR13, WDR6, WDR73, WHRN, WSB2, WWC1, WWOX, XG, XKR4, XKR6, XKR8, XKRX, XPC, XPO6, XPR1, YAP1, YES1, YIPF1, YIPF3, YIPF4, YKT6, YRDC, YTHDC1, YWHAH, ZAP70, ZBTB33, ZBTB42, ZC4H2, ZDHHC2, ZDHHC20, ZDHHC21, ZDHHC4, ZDHHC5, ZFYVE19, ZFYVE27, ZMYND10, ZNF397, ZNRF2, ZNRF3, ZYX

Column: FSB2-39-e70951-s009.xlsx-DS5_13-Unnamed_11
Genes (804): ABCB6, ABCC6, ACHE, ACP3, ACTG1, ADAM15, ADAM9, ADAMTS1, ADAMTS12, ADAMTS17, ADAMTS19, ADAMTS3, ADAMTS4, ADAMTS5, ADAMTS7, ADAMTS9, ADAMTSL1, ADAMTSL4, ADAMTSL5, ADGRE5, ADGRG1, ADGRL2, ADGRL3, ADISSP, ADM, ADPGK, ADPRH, AGA, AGGF1, AGO2, AGRN, AHNAK, AHSG, ALDOA, ALKAL2, ALPL, AMH, AMN, ANGPTL2, ANGPTL4, ANKH, ANPEP, ANXA1, ANXA2, AP3B1, APLN, APOA1, APOA2, APOA4, APOB, APOC2, APOC3, APOC4, APOE, APOH, APOLD1, APOM, APOO, APP, AREG, ARRDC1, ARRDC4, ASAH1, ASAP1, ASIP, ATRN, AZGP1, B2M, B3GAT1, BAG6, BDNF, BGLAP, BLOC1S5, BLOC1S6, BMP1, BMP2, BMP4, BMP6, BMP7, BPIFA1, BPIFB1, BTD, C1QBP, C1QL4, C1QTNF1, C1QTNF3, C1QTNF5, C1R, C1RL, C1S, C2, C3, C4A, C6, C9, CA11, CA6, CALR, CALU, CASK, CASP6, CBLN3, CCBE1, CCDC126, CCDC3, CCDC39, CCDC80, CCL1, CCL11, CCL17, CCL26, CCL27, CCN1, CCN2, CCN3, CD109, CD14, CD44, CD46, CD47, CD63, CD74, CD9, CD99L2, CDNF, CELA1, CELA3B, CEMIP, CES4A, CFAP45, CFB, CFD, CFI, CFP, CHAD, CHGA, CHIA, CHID1, CHRD, CHRDL1, CHSY1, CILP2, CKB, CLCF1, CLEC11A, CLEC3B, CLSTN1, CLU, CMTM8, CNPY4, CNTFR, COL11A1, COL11A2, COL12A1, COL14A1, COL18A1, COL1A1, COL1A2, COL23A1, COL27A1, COL2A1, COL4A1, COL4A2, COL4A3, COL4A5, COL5A1, COL6A2, COL8A2, COL9A2, COMP, COPA, CPA4, CPAMD8, CPB1, CPD, CPE, CPM, CPN1, CPQ, CPXM1, CREG1, CRELD2, CRIM1, CRIPTO, CRISP2, CRISPLD1, CRISPLD2, CRLF1, CRTAP, CRY2, CRYAB, CST3, CST6, CST7, CSTA, CTF1, CTSB, CTSC, CTSD, CTSF, CTSH, CTSK, CTSL, CTSO, CTSS, CTSV, CTSZ, CXCL16, CYB5D2, DAG1, DBP, DCN, DDT, DHRS11, DHRS13, DICER1, DIPK2A, DKK1, DKK3, DMKN, DNAAF11, DNAAF2, DNAAF4, DNAH11, DNAJC9, DNASE1, DPCD, DPEP1, DPP4, DPYSL3, DRAXIN, ECM1, EDA, EDN1, EFEMP2, EFNA1, EGFL7, EGFL8, EGFLAM, ELFN2, ELN, EMID1, EMILIN1, EMILIN2, ENDOU, ENG, ENHO, ENPEP, ENPP1, ENPP2, ENPP3, ENTPD5, ENTPD6, EPPIN, ERAP1, ERBB3, EREG, ERFE, ERO1A, EXT2, F12, F2, F5, F7, F8, FABP5, FAM151B, FAM174C, FAM20A, FAM3A, FAM3C, FAU, FBLN1, FBLN2, FBLN7, FBN1, FBN2, FCGRT, FETUB, FGA, FGB, FGF1, FGF10, FGF9, FGG, FGL1, FIBIN, FJX1, FKBP1A, FKRP, FLRT3, FLT3LG, FN1, FNDC4, FNDC5, FOLR1, FRZB, FSHB, FST, FSTL1, FSTL3, FSTL4, FUCA2, FURIN, FZD10, FZD9, GAL, GALNT1, GARS1, GAS6, GATD1, GBA1, GDF1, GDF11, GDF15, GDF6, GFOD2, GGH, GHR, GIP, GLA, GLB1, GLIPR1, GLIPR2, GNAS, GNPTG, GPC1, GPI, GPLD1, GPRC5A, GPRC5B, GPRC5C, GPX3, GPX7, GRN, GRP, GSN, GUCA2A, GUSB, GZMB, H2BC11, HABP2, HAMP, HAPLN1, HAS3, HBEGF, HDGF, HEXD, HFE, HGFAC, HHIP, HHIPL1, HMCN1, HMGB1, HMGB2, HNRNPA2B1, HPSE, HRG, HSD11B1L, HSP90AB1, HSPA4, HSPA8, HSPB6, HSPBP1, HSPG2, HTRA1, HTRA3, HYAL1, IDE, IFI30, IFI35, IGF2, IGFALS, IGFBP1, IGFBP2, IGFBP3, IGFBP4, IGFBP5, IGFBP6, IGFBP7, IGFBPL1, IGFL1, IHH, IL18, IL18BP, IL1R2, IL1RN, IL23A, IL27, IL33, IL34, IL36RN, IL4I1, IL6, IL6R, IMPG2, INHBA, INHBB, INHBE, INSL6, ISG15, ITIH4, ITM2B, JAM3, JCHAIN, JHY, KATNIP, KAZALD1, KCNMA1, KCP, KIF27, KIT, KITLG, KLK1, KLK10, KLK6, KRT10, LAMA1, LAMA2, LAMA3, LAMA5, LAMB1, LAMB2, LAMC1, LAMC2, LAMP2, LCAT, LDLR, LGALS1, LGALS3, LGALS3BP, LGALS9, LGI1, LGI3, LGI4, LGMN, LGR4, LHB, LINGO1, LIPG, LIPH, LMAN2, LNPEP, LOX, LOXL1, LOXL2, LOXL3, LOXL4, LPL, LRG1, LRIG1, LRIG2, LRP8, LRRC24, LRRC32, LRRC3B, LRRN1, LRRN2, LTB, LTBP1, LTBP3, LTBP4, LTF, LUM, LXN, LY96, MANF, MAPT, MASP2, MATN2, MATN3, MDK, MELTF, MERTK, METRNL, MFAP2, MFAP4, MFAP5, MFGE8, MGAT4A, MGAT5, MIF, MINPP1, MMP11, MMP13, MMP14, MMP15, MMP17, MMP19, MMP2, MMP25, MMP28, MMP9, MMRN2, MR1, MSMP, MST1, MTCL2, MUSTN1, MYDGF, NAGLU, NAMPT, NAPSA, NAXE, NBL1, NENF, NEU1, NGRN, NHERF1, NID1, NID2, NME5, NME7, NMI, NODAL, NOG, NOTUM, NPB, NPC1, NPC2, NPEPPS, NPFF, NPNT, NRG2, NRTN, NSUN2, NTF4, NTN1, NTN3, NUCB1, NXPE3, NXPH3, NXPH4, OFD1, OLFML2A, OLFML2B, OLFML3, ORM1, OTOL1, OVGP1, PAG1, PAM, PAPPA2, PCOLCE, PCSK1, PCSK1N, PCSK6, PCYOX1, PCYOX1L, PDCD6IP, PDGFA, PDGFB, PDGFRL, PDIA3, PDIA4, PECAM1, PGF, PGK1, PGRMC1, PHOSPHO1, PIK3IP1, PINLYP, PKD2, PKDCC, PLA2G10, PLA2G12B, PLA2G15, PLA2G3, PLA2G6, PLA2G7, PLA2R1, PLAA, PLAC9, PLAT, PLAU, PLBD1, PLBD2, PLOD1, PLOD2, PLOD3, PLTP, PM20D1, PMEL, POMC, PON2, PPIA, PPT1, PPT2, PRADC1, PRG4, PROC, PROCR, PROM1, PROS1, PROZ, PRRG1, PRRG2, PRRG4, PRSS12, PRSS22, PRSS23, PRSS33, PRSS35, PRSS36, PRSS53, PRXL2A, PSAP, PTGDS, PTGFR, PTGIS, PTN, PXDN, PYCARD, PYY, QPCT, QSOX1, QSOX2, R3HDML, RAB11A, RAB5B, RAP1GDS1, RAP2B, RARRES1, RARRES2, RBMX, RBP4, REG3G, RLF, RNASE1, RNASE10, RNASE13, RNASE4, RNASE6, RNASET2, RNH1, RNLS, RNPEP, RSPO3, RTN4RL2, S100A13, S100A14, S100A16, S100A4, S100B, SBSN, SBSPON, SCGB1A1, SCNN1A, SCUBE3, SDC1, SDF2, SELENOP, SELENOS, SEMA3C, SEMA3E, SEMA4D, SERPINA1, SERPINA5, SERPINB1, SERPINB5, SERPINB6, SERPINB8, SERPINB9, SERPINC1, SERPIND1, SERPINE1, SERPINE2, SERPINE3, SERPINF2, SERPING1, SERPINH1, SERPINI1, SF3A2, SFN, SFRP1, SFTPC, SHBG, SLC26A4, SLC2A4, SLC30A3, SLC9A3, SLIT1, SLIT2, SLIT3, SMIM20, SMOC2, SMPD1, SMPD3, SMPDL3A, SMPDL3B, SMS, SNAPIN, SNCA, SNX18, SORD, SORL1, SOST, SPAG6, SPARC, SPATA20, SPATA6, SPINT3, SPOCK1, SPOCK2, SPON1, SPP1, SPX, SRI, ST14, ST3GAL1, ST3GAL2, STC1, STC2, STK36, STX2, SULF1, SULF2, SUSD2, SVBP, TAC3, TACSTD2, TAFA3, TBC1D15, TCN2, TCTN1, TF, TFPI, TFPI2, TFRC, TGFB1, TGFB2, TGFB3, TGFBI, TGFBR3, TGM2, THBS1, THBS2, THBS3, THBS4, THEM6, THPO, THSD4, TIMP2, TIMP3, TIMP4, TINAG, TINAGL1, TLR3, TMEFF1, TMEM98, TMSB4X, TMX1, TNFRSF1A, TNFSF12, TNFSF13, TNFSF15, TNXB, TOR2A, TPT1, TRHDE, TRIL, TSKU, TUB, TUFT1, TULP1, TULP2, TULP3, TWSG1, TXN, UTP11, UTS2, VANGL1, VASH1, VASN, VCAN, VEGFA, VEGFB, VGF, VLDLR, VWA1, VWA2, VWA7, VWCE, VWF, WFDC1, WFDC2, WFDC3, WIF1, WNT10A, WNT11, WNT2B, WNT3, WNT3A, WNT4, WNT5A, WNT5B, WNT6, WNT7A, WNT7B, WWP2, XPNPEP2, XYLT1, XYLT2, YBX1
